Paper: PMC11762186
Gene lists read by software from the paper's tables and supplementary files (Rummagene). Names were converted to human gene symbols, whatever the organism studied; row order is not kept.

Column: main.nxml-Table_1-Gene
Genes (6): FN1, GAPDH, ITGA10, ITGA5, ITGA7, ITGB5

Column: main.nxml-Table_2-Gene
Genes (6): BGLAP, DMP1, DSPP, GAPDH, RUNX2, SP7
